Paper: PMC13516815
Gene lists read by software from the paper's tables and supplementary files (Rummagene). Names were converted to human gene symbols, whatever the organism studied; row order is not kept.

Column: v1.xml-Table_1-Gene
Genes (6): FCGR2A FCGR3A IL10 IL6 TNF TNFRSF13B
